Gene lists read by software from the paper's tables and supplementary files (Rummagene). Names were converted to human gene symbols, whatever the organism studied; row order is not kept.

Genes (10): ASB3, SOCS1, SOCS2, SOCS3, SOCS4, SOCS5, SOCS6, SOCS7, VHL, WSB2
Column: ijms-19-00466.nxml--Derivation
Caption: weak neurite outgrowth, and the remaining nine peptides did not show any neurite outgrowth (**Table 3**)  Neurite outgrowth activity of cells after BC-box protein-derived peptide deliverySOCS-box familySOCS1SOCS2SOCS3SOCS4SOCS5SOCS6SOCS7ASB3WSB2VHL-box familyhLRR-1VHL

Paper: PMC5855688
